Paper: PMC4838899
Gene lists read by software from the paper's tables and supplementary files (Rummagene). Names were converted to human gene symbols, whatever the organism studied; row order is not kept.

Column: ncomms11263-s2.xlsx-Sheet1-Unnamed_1
Caption: Supplementary Data 1Top most up-regulated probe sets in each subtype. We performed moderate t-tests to analyse differential expression of probe sets in each subtype compared to the others and selected the top 100 probe sets with the highest fold-change among all significantly deregulated probe sets (p-value < 0.05) for each class
Genes (249): NRGN, ASPA, SFRP2, SYT1, TAC1, SLCO1C1, EPHA4, ANOS1, SCIN, GABRA2, SLC4A4, PTCH1, EDNRB, RAB3C, CX3CR1, COL4A4, UNC13C, MBP, CP, PLN, FERMT1, KCNJ16, ABCA8, TAFA1, SPOCK3, ST18, SLC17A7, SLC14A1, GJB6, GNG3, FGF12, MAL2, GLDN, TOX, MAP7D2, NTSR2, SALL3, EGR3, LIX1, COL4A5, SLC1A2, MYT1L, ERMN, SLCO1A2, VEPH1, PRSS35, AK5, CLDN11, CHL1, ATRNL1, VWF, SAPCD2, MAG, STMN2, TF, POSTN, CAPN3, IL33, RALYL, FGF14, GPR17, CSRP1, MEGF11, ENPP6, PAPLN, AMPD3, PEG3, CNTNAP4, AQP4, C21orf91, LAMB1, UNC80, TOP2A, PPP1R14A, GJA1, CCND1, SYNJ2, CD93, AZGP1, ENPEP, SYN2, GSE1, ABI3BP, ANLN, CDKN2C, GABRA5, DAAM2, IFITM10, PLAAT3, COL3A1, COL4A1, PCSK6, MGP, BEX5, CNTN2, HSPA2, ME1, LPAR1, SLC15A2, SLC31A2, MEGF10, SCN3A, LXN, ETS1, ENPP2, RGS4, FGF1, EFEMP1, TPX2, KLK6, SERPINI1, GDA, CALN1, PPP4R4, SELL, PADI2, HHIP, SUSD5, NKAIN2, FGFR3, ELOVL2, L1CAM, MGST1, C2orf80, MYO1B, MYRF, TRIM59, HPCAL4, LUM, TM4SF18, LACC1, SLC17A8, CBR1, CNP, CDK1, CXCL14, CH25H, GRIA4, AQP1, NID2, SIM2, FGFR2, PACSIN1, MAL, PCDH8, DOCK5, CXCL2, P2RY12, RASL10A, LRRC3B, RRM2, SPP1, HHATL, SYNPR, GPC5, CCK, SLC39A12, ZNF488, RBFOX1, ETNPPL, CABP7, GABRA4, BHLHE41, PTGDS, LBH, MOBP, CCNB1, BMPR1B, LGI1, CTHRC1, VSNL1, HTR2A, DGKB, ZFPM2, PDE1A, TIMP1, CA10, TMEM144, PRR18, MASP1, F5, NEFL, TMEM235, ISM1, MAP7, PBK, MLC1, BEST3, NKAIN3, ANGPT2, DSCAM, MYO16, CARMIL1, COL4A2, SCN2A, NEFM, SPX, ARAP2, RGS20, LPCAT2, SLC1A4, ACSBG1, CARNS1, SLC12A5, TRIL, ASPM, ZNF521, SEMA4D, AGT, MOG, SHISA6, IGFBP3, COL1A1, GABRB2, SYNPO2, GPR37, EMX2, BIRC5, ANKRD18A, CPEB3, EDIL3, NPTX2, CUX2, BGN, DIO2, ENC1, SV2B, DTL, COL1A2, RASGRP1, PDE1C, SNAI2, CCN2, COL4A3, FZD7, ZNF536, TMEM45A, EFHD1, SEC14L5, NEFH, ADGRV1, CNDP1, SLC1A6, ADGRL4, FSTL5, GABRA1, ATOH8, TMEM163, LDB3
